Paper: PMC12173198
Gene lists read by software from the paper's tables and supplementary files (Rummagene). Names were converted to human gene symbols, whatever the organism studied; row order is not kept.

Column: oncotarget-16-28742-s001.pdf-0-Unnamed_0
Genes (23): SUZ12, PAG1, PPARG, PAX5, SMC1A, ABL1, CAMTA1, XPO1, NF1, FBXW7, TERT, JAK3, HRAS, JAZF1, DUSP22, ROS1, CSF3R, FGFR2, MGA, PRDM1, CD79B, BTK, MET

Column: oncotarget-16-28742-s001.pdf-0-Unnamed_2
Genes (24): PTK2B, FOSB, KIT, EIF4A1, IDH1, KMT2A, CDK7, TET2, PDGFRA, TFG, MPL, ZRSR2, PAX7, PRKCB, CCND1, ASXL1, ALK, CARD11, SOCS1, CXCR4, RUNX1, MRTFB, FH, NOTCH2

Column: oncotarget-16-28742-s001.pdf-0-Unnamed_3
Genes (22): EPC1, IDH2, MYC, PHF6, PBX1, ATM, KMT2A, PRKD1, PTPN11, THADA, NPM1, TNFAIP3, LMO2, SOCS6, ARHGAP26, CBL, RUNX1T1, MLF1, CDKN1B, FOXO1, CCND3, FLT3

Column: oncotarget-16-28742-s001.pdf-0-Unnamed_4
Genes (23): STAT5A, LMO2, RUNX1, IRF4, PIK3CA, NUP214, MYC, NPM1, PIK3R5, CREBBP, NSD2, IKZF3, BIRC3, ETV5, CD3E, BCORL1, MBTD1, TAF15, RBM15, YWHAE, CHD2, EP300, GNA13

Column: oncotarget-16-28742-s001.pdf-0-Unnamed_6
Genes (10): PML, P2RY8, DEK, FGFR1, JAK2, NCOA2, RET, TCF3, BRD4, ZNF384

Column: oncotarget-16-28742-s001.pdf-1-Unnamed_0
Genes (10): PTPN1, MUC4, SOX11, ASB13, JCHAIN, CTLA4, BMPR1B, WT1, LMO1, FLT1

Column: oncotarget-16-28742-s001.pdf-1-Unnamed_1
Genes (10): RAB29, LMO2, CYB5R2, MYBL1, CDK3, CA6, SPARC, BAALC, FLT3, IL2RA

Column: oncotarget-16-28742-s001.pdf-1-Unnamed_2
Genes (10): RARA, IRF4, SPATS2L, FLT4, DENND3, CCDC50, BAX, MAML3, MYC, CDK4

Column: oncotarget-16-28742-s001.pdf-1-Expression_analysis_of_71_Genes
Genes (10): S1PR2, ITPKB, CDK6, MCL1, SPRED1, FOXP1, CCND1, DNMT3B, BCL2A1, NRXN3

Column: oncotarget-16-28742-s001.pdf-1-Unnamed_3
Genes (10): JAK2, BCL2, SEMA6A, ADGRF1, CHN2, TAL1, EGFL7, CCND2, PAX5, MECOM

Column: oncotarget-16-28742-s001.pdf-1-Unnamed_4
Genes (10): TNFRSF13B, PDGFRA, BCL3, SERPINA9, EPOR, CCND3, MME, CREB3L2, HOXA9, KDR

Column: oncotarget-16-28742-s001.pdf-1-Unnamed_5
Genes (10): CD274, ID4, BCL6, SH3BP5, TP53INP1, CRLF2, PIM2, ERG, MUC1, LIMD1
